Source: Rummagene, which extracts columns of genes from supplementary tables. Genes are given as human symbols even where the study used another organism, and not in the table's order.

Genes (5): CCDC80, CDK11A, PDXDC1, PSAT1, PSPH
Column: Supplementary_Data2.xlsx-Sheet1-Table_SII_RT-qPCR_primers_for_DEGs_and_RASGs
Caption: performed in triplicate for each sample. Primers for the qPCR analysis are listed in **Table SII**  Supporting Data

Genes (196): ABCC2, ABHD16B, ABLIM2, ACTA2, ADAM11, ADAMTS16, ALDH8A1, AMH, ANKLE1, ANKRD22, ANKRD35, ANKRD36B, AP1AR, APBB1IP, APOA4, ASIC3, ASNS, ATP8B2, BATF2, C11orf91, C1QTNF2, C1orf167, C6orf15, CACNA1G, CASD1, CATSPERG, CCDC63, CCDC80, CCL3, CCL4, CD22, CDH15, CFAP45, CFAP96, CHAC1, CIDEB, CIDEC, COX6B2, CREB3L3, CSTA, CTH, CXCL10, DBN1, DDIT4, DEK, DNAH1, DNASE1L2, DYNC1I1, ECM2, EFCAB7, EMILIN1, EML6, ENDOV, EPHX3, ERRFI1, FAM3C, FES, FGF21, FLT3LG, FNIP2, FOXL2NB, FRY, FUT3, GAS2L3, GPR3, H1-3, H1-4, H1-5, H2AC11, H2AC12, H2AC13, H2AC14, H2AC21, H2AC7, H2AC8, H2BC14, H2BC15, H2BC17, H2BC18, H3C11, H3C12, H3C13, H3C2, H3C3, H3C4, H3C7, H3C8, H4C11, H4C13, H4C16, H4C2, H4C3, H4C4, H4C5, H4C8, HDAC9, HIPK4, HMOX1, HOXB7, HRG, HSD11B1, HTR2C, HTRA3, IFNE, IL1R1, INHBE, ISYNA1, ITGA2B, JAG2, JDP2, KCNJ13, KIF17, KIF21B, KIFC3, KRTAP2-3, KRTAP3-1, KYNU, LAMC3, LAT2, LDB3, LMTK1, LTBP2, LY75, MATN1, MCMDC2, MMP19, MT-ND6, MTHFD2, MTUS2, MYH3, MYO16, NACAD, NLGN3, NOMO2, NPIPA8, NUPR1, NUTM2A, OAZ3, ODAD1, OPRL1, ORM2, OSBPL5, PAGE1, PCMTD1, PHEX, PIP5KL1, PLAAT1, PNMA3, PRDM16, PREX1, PRSS1, PSAT1, PSPH, PTCHD4, PYROXD1, RFPL1, RLN2, RPEL1, RSPH1, SCN4A, SH2B3, SLAMF9, SLC25A42, SLC26A5, SLC35F1, SLC43A1, SLC4A4, SLC4A5, SLC7A11, SPACA9, SPDYC, SPINK1, SPNS3, SPOPL, SPRR2A, STC2, SV2A, TBC1D32, TGM4, TMEM270, TMEM8B, TNFRSF10C, TSGA10, TSPOAP1, TTN, TXNDC5, USH1G, VWCE, WNK4, WNT8B, YPEL1, ZBTB32, ZC4H2, ZNF519, ZNF81, ZNF846
Column: Supplementary_Data4.xlsx-Sheet1-Table_SIV_Upregulated_and_downregulated_genes_in_the_DEK-knockdown_AGS_cells
Caption: and 229 genes were identified as upregulated and downregulated, respectively, in the DEK-knockdown cells (**Table SIV**)  Supporting Data

Genes (7): ASIC3, ASNS, CIDEB, EFCAB7, ENDOV, ERRFI1, OAZ3
Column: Supplementary_Data13.xlsx-Supplementary_File_10-Unnamed_11
Caption: commonly exhibited significant differences in both expression levels and splicing events (Fig. 5B and **Table SXIII**)  Supporting Data

Genes (588): ABHD11, ACD, ACSF2, ACSL4, ACTN1, ACY3, ACYP1, ADARB1, AFMID, AGBL3, AGPAT3, AGTRAP, AK2, AKT1, AKT1S1, ALDH16A1, ALG11, AMBRA1, ANAPC10, ANAPC11, ANAPC13, ANAPC4, ANGEL2, ANKHD1, ANO10, ANO9, AP1B1, AP2A2, AP2B1, AP2S1, AP4M1, APOBEC3H, APOL1, APTX, ARHGAP26, ARHGEF16, ARHGEF5, ARL4A, ARL6IP4, ARRDC2, ASIC3, ASNS, ASXL1, ATG12, ATG4B, ATG4D, ATP13A2, ATP2B4, ATP6V1F, ATR, ATXN2L, AVL9, B4GALT2, BACC1, BAG6, BANF1, BAX, BBC3, BBIP1, BCAS3, BCL2L12, BCS1L, BEND7, BIRC5, BLCAP, BMAL1, BMP1, BMP2K, BMPR2, BOD1, BRF1, BSCL2, BSG, BUB3, C17orf58, C1D, CACNB1, CAMK2D, CAMKK2, CANT1, CAPN10, CAPN15, CARMIL1, CASP8, CATSPER1, CBLC, CBX1, CCDC124, CCDC14, CCNL1, CCNYL1, CD46, CDC27, CDK11A, CDK16, CDKL3, CDKN1A, CDKN3, CDV3, CELF1, CENPK, CENPS-CORT, CEP20, CEP63, CEP95, CFAP410, CHD3, CHD4, CHEK1, CHID1, CHKA, CIZ1, CMC2, CNIH4, CNTRL, CNTROB, COG8, COL16A1, COL4A2, COQ8B, CPLANE2, CPPED1, CPVL, CRBN, CREB5, CSDE1, CTNNBIP1, CTSC, CWF19L1, CXorf38, CYB561, DAZAP1, DCBLD1, DDB2, DDR1, DDX60L, DEF8, DENND1B, DGUOK, DHRS4, DMKN, DNAAF2, DPF1, DPY19L4, DTX2, E2F5, EBAG9, EBP, EBPL, EFCAB7, EHBP1, EHMT1, EIF1AD, EIF4E2, EIF5A, ELF2, ENDOV, ENO3, EPB41L1, EPN1, EPSTI1, ERMARD, ERRFI1, ETFA, EVA1C, FAAP100, FAM120AOS, FAM24B, FAM47E, FBLIM1, FBRSL1, FBXO21, FBXO46, GAA, GABPB1, GADD45A, GAK, GBE1, GHDC, GMPR2, GORASP1, GPR161, GSN, GSR, GSTM4, GTF2H2C, GUCD1, GUK1, H2AZ2, HACL2, HARS1, HCCS, HDAC11, HDIP1, HEMK1, HEPH, HMCES, HMGA2, HMGXB4, HNF1B, HNRNPH1, HPGD, HROB, HYAL3, HYCC2, ICOSLG, IFFO2, IFT22, IFTAP, IGFL2, IGSF9, IKBKG, IL32, IMMP1L, INAVA, ING4, INO80C, IQANK1, IRF3, IST1, ISY1-RAB43, ITGB1BP1, KANSL1, KCTD9, KDM2B, KIAA1191, KLHL5, KMT2C, KMT5C, KRABD4, LAMA3, LAMB3, LBHD1, LETMD1, LIMA1, LOXL1, LRRC14, LRRC27, LRRFIP1, LRRFIP2, LSM7, LSR, MACROD1, MAF1, MAP3K13, MAP3K7, MAPK8, MARK2, MARK3, MCL1, MCTP2, MEAF6, MECR, MED15, MEGF8, MELTF, METTL14, METTL22, METTL26, METTL4, METTL6, MFF, MIB2, MIGA2, MIX23, MKRN3, MLLT10, MLPH, MMP24OS, MON2, MORF4L2, MPRIP, MPST, MRE11, MRI1, MROH1, MRPL48, MRPL55, MRPS6, MSANTD3, MTO1, MTRF1, MVP, MYADM, MYL6, MYL9, MYO9B, MZF1, N4BP2L2, NAAA, NADSYN1, NAGA, NAP1L4, NASP, NAT1, NAXD, NBPF19, NBPF20, NCAPH2, NCBP2, NCK2, NCOA1, NCOR1, NCOR2, NDOR1, NDUFAF1, NDUFAF5, NDUFV1, NECTIN2, NEK2, NFIC, NFKBIL1, NKAIN4, NME6, NMT2, NPIPA1, NPIPA5, NPIPB4, NPIPB5, NQO2, NR2C1, NT5C3B, NUDT14, NUP133, NUP155, OARD1, OAZ3, OCIAD1, OFD1, OPTN, OST4, OSTC, P4HA2, PABIR2, PAIP1, PAK1, PARPBP, PCCA, PCGF1, PCGF3, PCGF5, PCNX2, PDCD6, PDCD6IP, PDLIM2, PDLIM5, PDXDC1, PEX16, PEX26, PFAS, PFDN5, PFDN6, PGAP2, PGF, PGS1, PHOSPHO1, PHOSPHO2, PHTF1, PI4KB, PIEZO1, PIGG, PIGP, PIGW, PKM, PLD3, PLEKHA6, PLEKHA8, PLEKHG3, PLEKHJ1, PLPBP, PMF1-BGLAP, PNPO, POC1B, POLR1D, POLR3H, PPARG, PPM1A, PPM1K, PPP1R35, PPP1R3E, PPP4R3A, PPP6R2, PRDM11, PRDX5, PRKDC, PRKRIP1, PRMT5, PRPF40A, PRR3, PSG7, PSIP1, PSMD9, PSME3, PSMF1, PSMG3, PTAR1, PTBP1, PTBP3, PTGR2, PTK2, PTMA, PTP4A3, PTPMT1, PXK, PXMP2, QTRT2, R3HDM4, RAB27A, RABEP2, RAC1, RALGDS, RAP1B, RARG, RBIS, RBM39, RBM6, RCCD1, RFC4, RFESD, RFX5, RHBDD2, RHOA, RHOC, RMDN1, RNF31, RNH1, ROMO1, RPAIN, RPAP2, RPL23, RPL26L1, RPL29, RPL32, RPP14, RPS24, RSF1, RSRC1, RTN4IP1, RUFY1, RXYLT1, SAMD12, SARS2, SCLT1, SCO2, SCYL1, SDHAF2, SERF1B, SEZ6L2, SGSM3, SH2B1, SH2D3A, SHTN1, SKA2, SLBP, SLC1A5, SLC25A29, SLC26A6, SLC44A3, SLMAP, SLX1B, SNRPD2, SNUPN, SNX11, SOCS2, SP100, SPECC1, SPTAN1, ST6GALNAC3, STAG1, STARD10, STK24, STK4, STX2, STYXL1, SUB1, SUPT20H, SUPT7L, SUV39H2, SYCE2, SYNJ2BP-COX16, SYT7, TACC1, TARBP2, TBC1D14, TBC1D2, TBC1D31, TBC1D3D, TBL3, TCEAL3, TCF25, TCF3, TEX264, TFG, THTPA, THYN1, TIAM2, TIMCC, TIMM17B, TM2D3, TMCO1, TMCO4, TMED3, TMEM116, TMEM126B, TMEM129, TMEM14B, TMEM160, TMEM164, TMEM205, TMEM230, TMEM254, TMEM33, TMEM53, TMEM68, TMEM9, TMOD1, TMPRSS13, TMPRSS4, TNFRSF19, TNIP2, TNNT1, TOMM6, TPX2, TRA2B, TRDMT1, TRIB2, TRMT10B, TRPT1, TSC2, TSLIG3C, TSPAN4, TSTD1, TTC23, TTYH2, TXNL4A, TXNRD2, U2AF1L4, UBA6, UBAC2, UBE2D3, UBE2I, UBE2V1, UBP1, UCK1, UEVLD, UNK, USB1, USP21, UXS1, VAMP3, WARS1, WASHC2C, WBP1, WBP2, WDR27, WDR54, XYLT1, YBEY, YIF1B, ZBTB37, ZBTB45, ZC3H11A, ZC3H14, ZDHHC1, ZDHHC20, ZFAND1, ZFAND2B, ZMIZ2, ZNF195, ZNF226, ZNF235, ZNF33B, ZNF346, ZNF354B, ZNF385A, ZNF44, ZNF496, ZNF576, ZNF664, ZNF721, ZNF76, ZNF761, ZNF768, ZNF814, ZNF83, ZNF888, ZNG1A, ZSCAN31
Column: Supplementary_Data12.xlsx-Supplementary_File_9-Unnamed_50
Caption: <0 were marked as AS-up and -down, respectively. In total, we identified 1,036 RASEs (**Table SXII**)  Supporting Data

Paper: PMC9073418
